Paper: PMC5302181
Source: Rummagene, which extracts columns of genes from supplementary tables. Genes are given as human symbols even where the study used another organism, and not in the table's order.

Column: ejhg2016171x2.docx-11-Overlap_of_Fasting_Insulin_and_Fasting_Glucose_Regulatory_Variants_5
Caption: Click here for additional data file
Genes (15): PRKAG2 LYPD2 TCF7L2 KCNK9 DOCK5 CFLAR GLIS3 SLC30A8 STT3A PDE8B RNF220 ATP1A1 SLC22A23 ADCY5 MRPL33

Column: ejhg2016171x2.docx-12-Nearest_Gene
Caption: Click here for additional data file
Genes (21): DAG1 ACVR2A RGS4 LRMDA MEF2C PDE10A XPA AKT3 CTCFL NPAS2 GCKR PPM1G GPC6 ADAMTS18 PPARG URI1 SGCZ KLRG1 MAFB IGF1 TAFA2
